Paper: PMC13692972
Source: Rummagene, which extracts columns of genes from supplementary tables. Genes are given as human symbols even where the study used another organism, and not in the table's order.

Column: 12967_2026_9069_MOESM1_ESM.docx-0-Name
Genes (9): CD68 COL1A1 GAPDH INHBA LOX MMP11 SPP1 WNT5A YAP1
